Paper: PMC2858242
Source: Rummagene, which extracts columns of genes from supplementary tables. Genes are given as human symbols even where the study used another organism, and not in the table's order.

Column: nihms147982.nxml--Nearest_gene_s
Caption: Rs4151659 and rs7762619 map approximately 400 kilobases apart from each other (**Table 2**)  Name and characteristics of MHC region SNPs studied in T1DGC familiesMICA 3′NFKBIL1, 5′LTATNFLY6G5BCLIC1MSH5C6orf27CFBRDBPTNXBEGFL8
Genes (9): CFB, CLIC1, EGFL8, LY6G5B, MSH5, NELFE, TNF, TNXB, VWA7
